Paper: PMC4835127
Gene lists read by software from the paper's tables and supplementary files (Rummagene). Names were converted to human gene symbols, whatever the organism studied; row order is not kept.

Column: ijn-11-1501.nxml--Batch; ijn-11-1501.nxml--Batch_No
Caption: (F1–F12) of PB against the growth of the four bacterial strains are summarized in **Table 5**  Antibacterial activity of the prepared nicotinamide-loaded polymeric nanoemulsified particles – diameter of zone of inhibition (in mm)100 µg/mLNicotinamideF1F2F3F4F5F6F7F8F9F10F11F12
Genes (10): ATP5PF, F10, F11, F12, F2, F3, F5, F7, F8, F9
